Paper: PMC5872355
Gene lists read by software from the paper's tables and supplementary files (Rummagene). Names were converted to human gene symbols, whatever the organism studied; row order is not kept.

Column: jcdd-05-00007.nxml--AKAPs
Caption: making healthy humans susceptible to an increased risk of arrhythmia and sudden cardiac death (**Table 1**)  Polymorphisms/mutations in AKAPs and CVDsAKAP6AKAP7AKAP9AKAP10AKAP12AKAP13
Genes (6): AKAP13, AKAP10, AKAP12, AKAP6, AKAP7, AKAP9
